Paper: PMC9259590
Source: Rummagene, which extracts columns of genes from supplementary tables. Genes are given as human symbols even where the study used another organism, and not in the table's order.

Column: 41526_2022_Article_210.nxml--Target_name
Caption: of compound targets and bone disease targets. Totally, we obtained 203 candidate targets of **1**  The information of 23 interacting targets of calycosin related to osteoporosisADRA1DADRA2CADRB1HTR3AACHEADRA1BADRB2CAMKK2PDE3AESR1GABRA1CHRM1CHRM3NOS2NOS3NCOA2PTGS1PTGS2RXRASCN5AF2PRSS1OPRM1
Genes (23): F2, CHRM1, PDE3A, ADRA2C, PTGS2, NCOA2, SCN5A, ACHE, PRSS1, GABRA1, ADRA1B, CHRM3, NOS3, ADRA1D, RXRA, CAMKK2, ADRB2, OPRM1, ESR1, PTGS1, HTR3A, ADRB1, NOS2
